Paper: PMC10290755
Gene lists read by software from the paper's tables and supplementary files (Rummagene). Names were converted to human gene symbols, whatever the organism studied; row order is not kept.

Column: v1.xml-Table_1-Genee
Genes (14): RUNX3, PTAFR, CD200, ELK3, GTF2I, ELMO1, ADAP1, SETBP1, ITGB3, MPZL2, LILRB3, IL21R, ATP2A2, DENND3

Column: v1.xml-Table_2-Gene
Genes (33): GPER1, GTF2I, MFSD12, ADO, IRF8, APOBR, ZBTB46, GALC, TUBD1, NAB1, GPR35, FCGR2A, RUNX3, SULT1A2, LACC1, IL23R, FUT2, ZMIZ1, FUT1, ATG16L1, LILRB3, DUSP5, NCF4, MIEN1, PTAFR, ERBB2, GIT2, ADAP1, IL27, CSF2RB, CELA3B, YDJC, GPR65
